Source: Rummagene, which extracts columns of genes from supplementary tables. Genes are given as human symbols even where the study used another organism, and not in the table's order.

Genes (568): AATF ABL1 ACAA2 ACKR3 ACVR1 ACVR1B ADORA1 AEN AGT AGTR2 AIFM1 AKT1 ANXA6 APAF1 APPL1 AR ARHGEF2 ARL6IP5 ARMC10 ARRB2 ASAH2 ATF3 ATF4 ATM ATP2A1 ATP2A3 ATP5IF1 AVP BAD BAG3 BAG5 BAG6 BAK1 BAX BBC3 BCAP31 BCL10 BCL2 BCL2A1 BCL2L1 BCL2L10 BCL2L11 BCL2L12 BCL2L14 BCL2L2 BCL3 BCLAF1 BDKRB2 BDNF BECN1 BID BIK BIRC6 BLOC1S2 BMF BMP4 BMP5 BMPR1B BNIP3 BNIP3L BOK BRCA1 BRCA2 BRSK2 BTK CAAP1 CASP1 CASP10 CASP12 CASP2 CASP3 CASP4 CASP5 CASP8 CASP8AP2 CASP9 CAV1 CCAR2 CCK CD14 CD24 CD27 CD28 CD38 CD3E CD44 CD5 CD70 CD74 CDIP1 CDKN1A CDKN2D CEBPB CFLAR CHAC1 CHCHD10 CHEK2 CIB1 CIDEB CLU COA8 COL2A1 CRADD CREB3 CREB3L1 CRH CRIP1 CSF2 CSNK2A1 CSNK2A2 CTH CTNNA1 CTSC CTTN CUL1 CUL2 CUL3 CUL4A CUL5 CX3CL1 CX3CR1 CXCL12 CYLD CYP1B1 DAB2IP DAP DAP3 DAPK1 DAPK2 DAPK3 DAPL1 DAXX DBH DCC DDIAS DDIT3 DDIT4 DDX3X DDX47 DDX5 DEDD DEDD2 DELE1 DEPTOR DIABLO DIDO1 DNAJA1 DNAJC10 DNM1L DPF2 DYRK2 E2F1 E2F2 EDA2R EIF2AK3 ELL3 ENO1 EP300 EPHA2 EPO ERBB3 ERCC6 ERN1 ERN2 ERO1A ERP29 EYA1 EYA2 EYA3 EYA4 FADD FAF1 FAIM FAIM2 FAM162A FAS FASLG FASTK FBH1 FBXW7 FEM1B FGA FGB FGF10 FGFR1 FGFR3 FGG FHIT FIGNL1 FIS1 FNIP2 FSTL1 FXN FYN FZD9 G0S2 GABARAP GATA1 GATA4 GCLM GDNF GFRAL GGCT GHITM GNAI2 GNAI3 GPER1 GPX1 GRINA GSDME GSK3A GSK3B GSKIP GSTP1 GZMB HDAC1 HERPUD1 HGF HIC1 HIF1A HINT1 HIP1 HIP1R HIPK1 HIPK2 HMGB2 HMOX1 HNRNPK HRAS HRK HSPA1A HSPA1B HSPB1 HTRA2 HTT HYAL2 HYOU1 ICAM1 IFI16 IFI27 IFI27L1 IFI27L2 IFI6 IFNB1 IFNG IGF1 IKBKE IL12A IL19 IL1A IL1B IL2 IL20RA IL33 IL4 IL6R IL7 INCA1 ING2 ING5 INHBA INHBB INS ITGA6 ITGAM ITGAV ITM2C ITPR1 ITPRIP IVNS1ABP JAK2 JMY JUN KDM1A KITLG KRT18 KRT8 LCK LGALS12 LGALS3 LRRK2 LTBR LY96 MADD MAEL MAGEA3 MAP2K5 MAP3K5 MAPK7 MAPK8 MAPK8IP1 MAPK8IP2 MAPK9 MARCHF7 MAZ MCL1 MDM2 MELK MFF MIF MKNK2 MLH1 MLLT11 MMP9 MNT MOAP1 MPV17L MSH2 MSH6 MSX1 MUC1 MUL1 MYBBP1A NACC2 NANOS3 NBN NCK1 NCK2 NDUFA13 NDUFS3 NFATC4 NFE2L2 NGF NGFR NHERF1 NKX3-1 NLE1 NME5 NMT1 NOC2L NOG NOL3 NONO NOS3 NOX1 NR4A2 NUPR1 OPA1 P2RX4 P2RX7 P4HB PAK2 PAK5 PARK7 PARP1 PARP2 PAWR PCGF2 PDCD10 PDCD5 PDCD6 PDIA3 PDK1 PDK2 PDPK1 PDX1 PEA15 PELI3 PERP PF4 PHIP PHLDA3 PIAS4 PIDD1 PIH1D1 PIK3R1 PINK1 PLAGL2 PLAUR PLEKHF1 PLSCR3 PMAIP1 PML POLB POU4F1 POU4F2 PPARD PPIA PPIF PPM1F PPP1CA PPP1R13B PPP1R15A PPP2R1B PPP3CC PPP3R1 PRDX2 PRELID1 PRKCA PRKCD PRKDC PRKN PRKRA PRODH PSEN1 PSMD10 PSME3 PTEN PTGIS PTH PTPMT1 PTPN1 PTPN2 PTPRC PTTG1IP PYCARD QARS1 RACK1 RAF1 RB1 RB1CC1 RBCK1 RELA RET RFFL RHOT1 RHOT2 RIPK1 RIPK3 RNF183 RNF186 RNF34 RNF41 RPL11 RPL26 RPS27L RPS3 RPS6KB1 RPS7 RRP8 RTKN2 RTL10 S100A8 S100A9 SCG2 SCN2A SCRT2 SELENOK SELENOS SENP1 SEPTIN4 SERINC3 SERPINE1 SFN SFPQ SFRP1 SFRP2 SGMS1 SGPL1 SGPP1 SH3RF1 SHH SHISA5 SIAH1 SIAH2 SIRT1 SIVA1 SKIL SLC25A5 SLC35F6 SMAD3 SNAI1 SNAI2 SNW1 SOD1 SOD2 SORT1 SP100 SRC SRPX SST SSTR3 STK11 STK24 STK25 STK3 STK4 STRADB STX4 STYXL1 SYVN1 TAF9 TAF9B TCF7L2 TERT TFDP1 TFDP2 TFPT TGFB1 TGFB2 TGFBR1 THBS1 TICAM1 TICAM2 TIMM50 TIMP3 TLR3 TLR4 TM2D1 TMBIM1 TMBIM6 TMC8 TMEM102 TMEM109 TMEM117 TMEM14A TMEM161A TNF TNFAIP3 TNFRSF10A TNFRSF10B TNFRSF10C TNFRSF12A TNFRSF1A TNFRSF1B TNFRSF25 TNFSF10 TNFSF12 TOPORS TP53 TP53BP2 TP63 TP73 TPD52L1 TPT1 TRADD TRAF1 TRAF2 TRAF7 TRAP1 TRIAP1 TRIB3 TRIM32 TRIM39 TXNDC12 TYROBP UACA UBB UBE2K UBE4B UBQLN1 UMOD UNC5B URI1 USP28 USP47 VDAC2 VNN1 WDR35 WNT4 WWOX XBP1 YAP1 YBX3 YWHAB YWHAE YWHAG YWHAH YWHAQ YWHAZ ZC3HC1 ZDHHC3 ZMYND11 ZNF205 ZNF385A ZNF385B ZNF622 ZSWIM2
Column: JCMM-28-e18524-s001.xlsx-Sheet1-15_Types_of_Programmed_Cell_Death_Gene_Sets

Genes (51): AIM2 BAK1 BAX CASP1 CASP3 CASP4 CASP5 CASP6 CASP8 CASP9 CHMP2A CHMP2B CHMP3 CHMP4A CHMP4B CHMP4C CHMP6 CHMP7 CYCS ELANE GPX4 GSDMA GSDMB GSDMC GSDMD GSDME GZMB HMGB1 IL18 IL1A IL1B IL6 IRF1 IRF2 NLRC4 NLRP1 NLRP2 NLRP3 NLRP6 NLRP7 NOD1 NOD2 PJVK PLCG1 PRKACA PYCARD SCAF11 TIRAP TNF TP53 TP63
Column: JCMM-28-e18524-s001.xlsx-Sheet1-Unnamed_1

Genes (87): ABCC1 ACACA ACO1 ACSF2 ACSL1 ACSL3 ACSL4 ACSL5 ACSL6 AIFM2 AKR1C1 AKR1C2 AKR1C3 ALOX12 ALOX15 ALOX5 ATG5 ATG7 ATP5MC3 BACH1 CARS1 CBS CD44 CHAC1 CISD1 CP CRYAB CS CYBB DPP4 EMC2 FADS2 FANCD2 FDFT1 FTH1 FTL FTMT G6PD GCLC GCLM GLS2 GOT1 GPX4 GSS HMGCR HMOX1 HSBP1 HSPB1 IREB2 KEAP1 LPCAT3 MAP1LC3A MAP1LC3B MAP1LC3C MT1G NCOA4 NFE2L2 NFS1 NOX1 NQO1 OTUB1 PCBP1 PCBP2 PEBP1 PGD PHKG2 PRNP PROM2 PTGS2 RPL8 SAT1 SAT2 SLC11A2 SLC1A5 SLC39A14 SLC39A8 SLC3A2 SLC40A1 SLC7A11 SQLE STEAP3 TF TFRC TP53 VDAC2 VDAC3 ZEB1
Column: JCMM-28-e18524-s001.xlsx-Sheet1-Unnamed_2

Genes (365): ABL1 ABL2 ACER2 ADRA1A ADRB2 AKT1 AMBRA1 ATF6 ATG101 ATG13 ATG14 ATG2A ATG2B ATG5 ATG7 ATM ATP13A2 ATP6V0A1 ATP6V0A2 ATP6V0B ATP6V0C ATP6V0D1 ATP6V0D2 ATP6V0E1 ATP6V0E2 ATP6V1A ATP6V1B1 ATP6V1B2 ATP6V1C1 ATP6V1C2 ATP6V1D ATP6V1E1 ATP6V1E2 ATP6V1G1 ATP6V1G2 ATP6V1H AUP1 BAD BAG3 BCL2 BCL2L11 BECN1 BMF BNIP3 BNIP3L BOK C9orf72 CALCOCO2 CAMKK2 CAPN1 CAPNS1 CASP1 CASP3 CDC37 CDK5 CDK5R1 CHMP4A CHMP4B CISD2 CLEC16A CLN3 CLU CPTP CSNK2A2 CTSA CTTN DAP DAPK1 DAPK2 DAPK3 DAPL1 DCN DDIT3 DDRGK1 DEPDC5 DEPP1 DHRSX DNM1L DRAM1 DRAM2 EEF1A1 EEF1A2 EIF2AK4 EIF4G1 EIF4G2 ELAPOR1 EP300 EPM2A ERCC4 ERN1 EXOC1 EXOC4 EXOC7 EXOC8 FBXL2 FBXO7 FBXW7 FEZ1 FEZ2 FLCN FOXK1 FOXK2 FOXO1 FOXO3 FTH1 FTL FYCO1 FZD5 GAPDH GATA4 GBA1 GFAP GNAI3 GOLGA2 GPR137 GPR137B GPSM1 GSK3A GSK3B HAX1 HDAC6 HERC1 HGF HIF1A HMGB1 HMOX1 HSP90AA1 HSPA8 HSPB1 HSPB8 HTR2B HTRA2 HTT HUWE1 IFI16 IFNG IKBKG IL10 IL10RA IL4 IRGM ITPR1 KAT5 KAT8 KDM4A KDR KEAP1 KIF25 KLHL22 KLHL3 LACRT LAMP1 LAMP2 LAMP3 LAMTOR1 LAMTOR2 LAMTOR3 LAMTOR4 LAMTOR5 LARP1 LEP LEPR LGALS8 LRRK2 LRSAM1 LZTS1 MAP1LC3A MAP1LC3B MAP1LC3C MAP3K7 MAPK15 MAPK3 MAPK8 MAPT MCL1 MEFV MET MFN2 MFSD8 MID2 MLST8 MT3 MTCL1 MTCL2 MTCL3 MTDH MTM1 MTMR3 MTMR4 MTMR8 MTMR9 MTOR NCOA4 NEDD4 NLRP6 NOD1 NOD2 NPC1 NPRL2 NRBP2 NUPR1 OPTN ORMDL3 OSBPL7 PAFAH1B2 PARK7 PHB2 PHF23 PIK3C2A PIK3C3 PIK3CA PIK3CB PIK3R2 PIM2 PINK1 PIP4K2A PIP4K2B PIP4K2C PJVK PLEKHF1 PLK2 PLK3 POLDIP2 PRKAA1 PRKAA2 PRKAB1 PRKAB2 PRKACA PRKAG1 PRKAG2 PRKAG3 PRKD1 PRKN PSAP PTPN22 PYCARD QSOX1 RAB39B RAB3GAP1 RAB3GAP2 RAB7A RAB8A RALB RASIP1 RB1CC1 RETREG1 RETREG3 RHEB RIPK2 RMC1 RNF152 RNF41 RNF5 ROCK1 RPTOR RRAGA RRAGB RRAGC RRAGD RUBCN RUFY4 SCFD1 SCOC SEC22B SESN1 SESN2 SESN3 SH3BP4 SH3GLB1 SIRT1 SIRT2 SLC38A9 SMCR8 SMG1 SNCA SNRNP70 SNX32 SNX5 SNX6 SPTLC1 SPTLC2 SQSTM1 SREBF1 SREBF2 STAT3 STBD1 STING1 STK11 STUB1 SUPT5H SVIP SYNPO2 TAB2 TAB3 TBC1D14 TBC1D25 TBK1 TEX264 TFEB TICAM1 TIGAR TLK2 TMEM150A TMEM150B TMEM150C TMEM39A TMEM39B TMEM59 TOMM7 TP53 TP53INP1 TP53INP2 TPCN1 TPCN2 TREM2 TRIB3 TRIM13 TRIM14 TRIM21 TRIM22 TRIM27 TRIM34 TRIM38 TRIM5 TRIM6 TRIM65 TRIM68 TRIM8 TRIML1 TRIML2 TSC1 TSC2 TSPO UBA5 UBQLN1 UBQLN2 UBQLN4 UCHL1 UFC1 UFL1 UFM1 ULK1 USP10 USP13 USP30 USP33 USP36 UVRAG VDAC1 VPS13C VPS13D VPS26A VPS26B VPS35 WAC WASHC1 WDFY3 WDR24 WDR41 WDR6 WDR81 WIPI2 ZC3H12A ZKSCAN3 ZMPSTE24
Column: JCMM-28-e18524-s001.xlsx-Sheet1-Unnamed_3

Genes (94): AIFM1 ALOX15 BAX BCL2 BID BIRC2 BIRC3 CAMK2B CAPN1 CAPN2 CASP1 CASP8 CFLAR CHMP1A CHMP2A CHMP2B CHMP4A CHMP4B CHMP4C CHMP5 CHMP6 CHMP7 CYBB CYLD DNM1L EIF2AK2 FADD FAF1 FAS FASLG FTH1 FTL GLUD1 GLUD2 HMGB1 HSP90AA1 IFNAR1 IFNAR2 IFNB1 IFNG IFNGR1 IFNGR2 IL1A IL1B IL33 IRF9 JAK1 JAK2 JAK3 MAPK8 MLKL NLRP3 PARP1 PGAM5 PLA2G4A PPIA PPID PYCARD RBCK1 RIPK1 RIPK3 RNF31 SHARPIN SMPD1 SPATA2 SQSTM1 STAT1 STAT2 STAT3 STAT4 STAT5A STAT5B STAT6 TICAM1 TLR3 TLR4 TNF TNFAIP3 TNFRSF10A TNFRSF10B TNFRSF1A TNFSF10 TRADD TRAF2 TRAF5 TRPM7 TYK2 USP21 VDAC1 VDAC2 VDAC3 VPS4A XIAP ZBP1
Column: JCMM-28-e18524-s001.xlsx-Sheet1-Unnamed_4

Genes (14): ATP7A ATP7B CDKN2A DLAT DLD FDX1 GCSH GLS LIAS LIPT1 MTF1 PDHA1 PDHB SLC31A1
Column: JCMM-28-e18524-s001.xlsx-Sheet1-Unnamed_5

Genes (6): ADPRS AIFM1 HSPA1A MIF OGG1 RNF146
Column: JCMM-28-e18524-s001.xlsx-Sheet1-Unnamed_6

Genes (12): ATG5 ATG7 BECN1 CDC42 CDH1 CTNNA1 CYBB MYH14 RHOA RNF146 RUBCN UVRAG
Column: JCMM-28-e18524-s001.xlsx-Sheet1-Unnamed_7

Genes (7): CAMP ELANE MIA MMP1 MPO PADI4 SLC8A1
Column: JCMM-28-e18524-s001.xlsx-Sheet1-Unnamed_8

Genes (219): ABCA2 ABCB9 ACP2 ACP5 ADGRE2 AGA AP1B1 AP1G1 AP1M1 AP1M2 AP1S1 AP1S2 AP1S3 AP3B1 AP3B2 AP3D1 AP3M1 AP3M2 AP3S1 AP3S2 AP4B1 AP4E1 AP4M1 AP4S1 ARF1 ARL8B ARSA ARSB ARSG ASAH1 ATP10B ATP13A2 ATP6AP1 ATP6V0A1 ATP6V0A2 ATP6V0A4 ATP6V0B ATP6V0C ATP6V0D1 ATP6V0D2 ATP6V1H BLK BLOC1S1 BLOC1S2 BORCS5 BORCS6 BTK CBL CD164 CD300A CD63 CD68 CD84 CHGA CLN3 CLN5 CLNK CLTA CLTB CLTC CLTCL1 CLU CPLX2 CTNS CTSA CTSB CTSC CTSD CTSE CTSF CTSG CTSH CTSK CTSL CTSO CTSS CTSV CTSW CTSZ DEF8 DNASE2 DNASE2B ENTPD4 FER FERRY3 FES FGR FLCN FOXF1 FTH1 FTL FUCA1 GAA GAB2 GALC GALNS GATA2 GBA1 GCC2 GGA1 GGA2 GGA3 GLA GLB1 GM2A GNPTAB GNPTG GNS GUSB HDAC6 HEXA HEXB HGS HGSNAT HMOX1 HPS6 HSPA8 HYAL1 IDS IDUA IGF2R IL13 IL13RA2 IL4 IL4R KIF1B KIT KXD1 LAMP1 LAMP2 LAMP3 LAMTOR1 LAPTM4A LAPTM4B LAPTM5 LAT LAT2 LGALS9 LGMN LIPA LRRK2 LYN M6PR MAN2B1 MANBA MAP1LC3A MAP6 MCOLN1 MFSD8 MILR1 MRGPRX2 MT3 MYH9 NAGA NAGLU NAGPA NAPSA NCOA4 NDEL1 NEDD4 NEU1 NPC1 NPC2 NR4A3 PDPK1 PIK3C3 PIK3CD PIK3CG PIP4K2A PIP4K2B PIP4P1 PLA2G15 PLA2G3 PLEKHM1 PLEKHM2 PPT1 PPT2 PSAP PSAPL1 PTGDR PTGDS RAB34 RAB3A RAB7A RAC2 RUBCNL S100A13 SCARB2 SGSH SLC11A1 SLC11A2 SLC17A5 SMPD1 SNAP23 SNAPIN SNX16 SNX4 SORL1 SORT1 SPAG9 SPHK2 SQSTM1 STXBP1 STXBP2 SUMF1 SYK SYTL4 TCIRG1 TFEB TMEM106B TPP1 TSLIG3A UNC13D VAMP7 VAMP8 VPS33A VPS33B VPS4A ZFYVE16
Column: JCMM-28-e18524-s001.xlsx-Sheet1-Unnamed_9

Genes (6): CA9 CHUK IKBKB IKBKG NFKB1 RELA
Column: JCMM-28-e18524-s001.xlsx-Sheet1-Unnamed_10

Genes (15): ACTB ACTN4 CAPZB CD2AP DSTN FLNA FLNB INF2 IQGAP1 MYH10 MYH9 MYL6 PDLIM1 SLC7A11 TLN1
Column: JCMM-28-e18524-s001.xlsx-Sheet1-Unnamed_12

Genes (35): AKT1 ANKRD13C BCL2 BMF BRMS1 CAV1 CEACAM5 CEACAM6 CHEK2 CRYBA1 DAPK2 E2F1 IKBKG ITGA5 ITGB1 MAP3K7 MCL1 MTOR MYBBP1A NOTCH1 NTRK2 PDK4 PIK3CA PIK3R3 PTK2 PTRH2 SIK1 SNAI2 SRC STK11 TFDP1 TLE1 TLE5 TSC2 ZNF304
Column: JCMM-28-e18524-s001.xlsx-Sheet1-Unnamed_13

Genes (23): ABCA1 ABCG1 ANXA1 AXL CD14 EDIL3 FN1 FPR2 GAS6 IGF2R MERTK MFGE8 MPO NCF1 PHACTR1 PLG PROS1 RAB17 SCARF1 TGM2 TIMD4 TREM2 TYRO3
Column: JCMM-28-e18524-s001.xlsx-Sheet1-Unnamed_14

Paper: PMC11249822
